Paper: PMC13687496
Source: Rummagene, which extracts columns of genes from supplementary tables. Genes are given as human symbols even where the study used another organism, and not in the table's order.

Column: 262_2026_4497_MOESM13_ESM.csv--signatures_i
Genes (162): ABLIM3, ADRA2B, AFAP1L1, AHNAK2, AKAP6, AKR1C3, ALK, AMZ1, ANOS1, APOC1, APOE, ARHGAP20, ASIC1, ASPHD1, ASPM, ATP6V0D2, ATP8B1, ATP9A, BCAR1, BCAT1, BHLHE41, BIRC7, BNC2, C3, CCL2, CCL7, CD163L1, CDK1, CELSR1, CENPM, CHI3L1, CHIT1, CMKLR1, COL6A2, COL8A2, CRABP2, CRYBB1, CSPG4, CTSK, CTSL, CYGB, CYP27A1, DHDH, DNASE2B, DRAXIN, DTX1, DYRK3, EFR3B, EMILIN1, EMP2, EPB41L1, FAM111B, FBLIM1, FBLN5, FCMR, FLRT2, FUCA1, GAL, GAL3ST4, GDF15, GEM, GNG12, GOLGA7B, GPC4, GPD1, GPNMB, HAMP, HES2, HPGD, HPGDS, HS3ST2, HSD17B14, HTRA4, IFNLR1, IGF1, IQGAP3, ITGA6, JAKMIP2, KALRN, KANK1, KCNC4, KCNJ1, KCNJ5, KCNMA1, KCP, KEL, KITLG, KLHDC8B, KLHL32, KRT79, LACC1, LGI2, LGMN, LILRB5, LPL, MKI67, MLPH, MMP2, MMP9, MRGPRF, MRO, MSR1, MYBPH, MYEOV, NAV2, NCS1, NECTIN4, NEK2, NMRK2, NOTCH3, NR1H3, OCSTAMP, OLFML2B, OTOA, OVOL1, PAQR5, PCDHGC3, PCSK6, PDPN, PKD2L1, PTPRM, PYHIN1, RAB42, RAI14, RARRES1, RBP1, RGS16, RRM2, SCG5, SDC1, SDS, SELENOP, SEMA6B, SGCG, SLC16A10, SLC28A3, SLC2A5, SLC30A3, SLC45A3, SLC9A2, SLCO4A1, SLIT3, SOX13, SPARC, SPATA12, SPOCD1, SPTBN2, SRPX, STOX2, TCEAL9, TM4SF19, TMEM114, TMEM163, TMT1B, TNFSF14, TNIK, TPD52L1, TRIM54, TSPAN10, USP2, WIPF3, ZC3H12C

Column: 262_2026_4497_MOESM15_ESM.csv--signatures_i
Genes (78): ADORA1, ARHGEF15, B3GNT6, C1orf115, CAVIN2, CCL24, CD1A, CD200R1, CD209, CD226, CDR2L, CFAP251, CFI, CLEC4G, CMTM8, CTTNBP2, DCLK3, DHRS2, DMPK, DMWD, ENTREP1, ESAM, F13A1, FA2H, FAIM2, FBXO16, FFAR4, FOXQ1, GDF9, GIPR, GPR146, HR, IL22RA2, ISYNA1, ITPRIPL1, MAFA, MAN1C1, MCF2L, MTCL1, MYORG, MYRF, NCKAP5, NDRG2, PALD1, PHOSPHO1, PKIA, PKIB, PLEKHG5, PPP2R2B, PRSS3, PTGER3, QPRT, RAB15, RHPN1, ROBO4, S100A5, S100B, SCN7A, SCN9A, SDK1, SEC14L5, SHROOM2, SIGLEC8, SIT1, SLC18A2, SLC25A48, SLC9A5, SOBP, TACSTD2, TAL1, TLN2, TMEM130, TMEM236, TMEM45B, TRIM63, TSPAN7, XKR3, ZNF704

Column: 262_2026_4497_MOESM16_ESM.csv--signatures_i
Genes (329): ABCD2, ABTB2, ACHE, ACOD1, ACVR1C, ADAM19, ADAMTS14, ADGRB1, ADM2, AIM2, AK8, ALDH1A2, ALOX15B, AMOT, AMOTL2, ANGPTL4, ANKRD22, ANKRD33B, ANO9, ANXA3, AP3B2, APOBEC3H, APOL1, ATP8B2, AXIN2, BAIAP2L1, BCL2L14, BHLHE22, BICDL1, BIRC3, BRIP1, BSPRY, C17orf67, C1QTNF1, C1S, CABYR, CACNA1A, CAMK1G, CAMK4, CASZ1, CCDC194, CCDC28B, CCL19, CCL5, CCN2, CCR4, CCR7, CD200, CD274, CD38, CD70, CD80, CDC20B, CFB, CGN, CGNL1, CHAC1, CHAC2, CHST3, CHST7, CIB2, CKB, CLC, CLEC2D, CMPK2, CNKSR3, CNN3, COBL, COBLL1, COL1A1, COL5A3, CR1L, CRLF2, CXCL10, CXCL11, CXCL9, CYP27B1, CYP7B1, DDR2, DEPP1, DHX58, DNAH10, DOK5, DSG2, DUSP4, DUSP5, EBF4, EBI3, EDARADD, EHF, EHHADH, EPB41L4A, EPHA7, EPSTI1, ETV7, EXOC3L4, F2R, FAM78B, FBN1, FBXO39, FLT4, FSCN1, FST, FSTL1, GADD45A, GBP1, GBP4, GCNT4, GCSAM, GFI1, GJA3, GJA4, GNG11, GP1BA, GPC5, GPR157, GPR171, GREB1L, GRIN1, GUCY1A1, GUCY1B1, H2BC11, H2BC5, H4C8, HAPLN3, HELZ2, HERC5, HERC6, HES4, HESX1, HLA-DOB, HMSD, HSD11B1, HSH2D, IDO1, IDO2, IFI27, IFI44L, IFI6, IFIH1, IFIT1, IFIT2, IFIT3, IFITM1, IGFBP3, IGFBP4, IGFBP6, IGSF3, IL12A, IL12B, IL15RA, IL17RD, IL17REL, IL20RB, IL27, IL2RA, IL32, IL3RA, IL6, INHBA, INSM1, ISG15, ISG20, ITGB8, JADE3, KCNK5, KCNN1, KCNQ5, KCNS3, KCTD14, L1CAM, LAD1, LAG3, LAMB1, LAMP3, LIMCH1, LRRC1, LRRC61, LTA, LY75, MAPK11, MARVELD2, MCC, MDGA1, MDK, MGAT3, MST1R, MT1G, MT1H, MT1M, MT2A, MTTP, MUC1, MX1, MX2, MYH11, MYH7, MYO18B, N4BP2L1, NBL1, NCCRP1, NDP, NECTIN3, NEURL3, NIM1K, NR4A3, NRG2, NT5C3A, NTN1, NUB1, NXN, OAS2, OAS3, OASL, OTOF, OXTR, PALM, PAX5, PDGFRL, PDZD2, PERP, PIEZO2, PITX1, PLA1A, PLAAT2, PLAT, PLEKHG1, PLEKHG6, PLSCR4, PNMA2, POPDC1, PPM1K, PRAME, PRDM8, PROB1, PRR5L, PTPRF, PTPRG, PTPRK, RBM11, RGS1, RGS11, RHCG, RHEBL1, RHOV, RIMS2, RNF17, RSAD2, S1PR1, SAMD9L, SBK1, SCART1, SCG3, SCN11A, SEMA6A, SERPINB10, SERPINB7, SERPING1, SFRP4, SINHCAF, SLAMF7, SLC16A9, SLC1A2, SLC26A5, SLC26A9, SLC27A2, SLC38A5, SLC6A12, SLC6A9, SLC7A2, SLC8A3, SLCO5A1, SMCO2, SMO, SOCS2, SOX5, SPRED2, SPSB4, SRSF12, ST8SIA1, STRIP2, SUSD2, SYNGR3, SYNPO, SYNPO2, TAP2, TBC1D4, TFPI2, TGM2, TIAM2, TLCD5, TM4SF1, TMEM139, TMEM150C, TMEM169, TMEM54, TMPRSS13, TMPRSS3, TNFAIP6, TNFRSF11B, TNFRSF4, TNFSF18, TNFSF4, TNNT2, TOMM34, TPPP, TRAF1, TRIP10, TTC39A, TUBAL3, TUBB2A, TUBB2B, TWIST1, TXN, UBASH3A, UNC5C, UPB1, USP18, VAT1L, VTN, VWA1, XKR4, ZBTB32, ZEB1, ZFPM2, ZNF608, ZNF620, ZNF827, ZSWIM5

Column: 262_2026_4497_MOESM17_ESM.csv--signatures_i
Genes (204): ABTB3, ADGRA2, ADGRE3, ADRB2, AFF3, AREG, ARHGAP24, ARHGAP29, ARMH1, ASGR1, ASGR2, ASTL, ATOH8, BPI, BST1, C17orf107, CACNA2D3, CCDC88C, CCIN, CCL3L3, CD101, CD1D, CD244, CD300E, CD69, CD79B, CD93, CDC42EP3, CDKN1C, CDKN2D, CEACAM3, CEACAM4, CEBPD, CFP, CIDEB, CLEC12A, CLEC12B, CLEC4D, CMTM2, CORO1A, CPAMD8, CRISPLD2, CSF3R, CSGALNACT1, CX3CR1, DACH1, DCHS1, DDIT4, DES, DLGAP3, DUSP6, DUSP8, EGR3, EREG, F2RL1, F5, FCAR, FCGR3B, FCN1, FFAR2, FOLR3, FOS, FOSB, FOSL1, FPR1, FPR2, FRAT1, G0S2, GHRL, GLT1D1, GNLY, GPR162, GPR18, HAL, HES1, HP, ICAM2, ICAM3, ID1, IL1A, IL1B, IRAG1, IRS2, ITPRIP, KCNA3, KCNJ15, KCNK7, KLF2, KLF4, KNDC1, KRT23, LGALS12, LGALS2, LILRA1, LILRA5, LIPN, LOC102724428, MAP3K7CL, MCEMP1, MCTP2, MEFV, MLC1, MPP7, MPZL2, MTARC1, MTMR11, NEDD9, NEURL1, NFKBIZ, NKG7, NLRP12, NLRP3, NR4A1, NR4A2, NRARP, NRG1, NTSR1, OLFM1, OLIG1, OLIG2, OSR2, OTUD1, P2RY13, PADI4, PDE4B, PDE4D, PDE7B, PELI2, PER1, PLAC8, PLCB1, PLEKHG2, POU2F2, PPP1R15A, PRMT2IP, PROK2, PRR7, PTGS2, PTPRN2, RAB37, RAB44, RASGRP2, RBKS, RBP7, RETN, RFLNB, RGL4, RIPOR2, RNASE2, RNF152, RPH3A, RRAD, S100A12, S100A8, S100A9, S100P, S100Z, S1PR3, SELL, SEZ6L, SIGLEC11, SIGLEC16, SIK1, SLC24A4, SLC25A37, SLC2A14, SLC2A3, SLITRK4, SMAD3, SMARCD3, SNAI1, SPNS3, SPOCK1, ST6GALNAC3, STEAP4, STK17B, STX11, SULT1B1, TAGAP, TAMALIN, TESC, TESMIN, THBS1, TMEM154, TMEM170B, TMEM38A, TMEM88, TMEM8B, TNNT1, TPPP3, TREM1, TRIM7, TSC22D3, TUBB1, UPK3A, VCAN, VENTX, VIPR1, VNN2, VSIR, WDR49, ZBTB16, ZFP36, ZNF467
